Gene lists read by software from the paper's tables and supplementary files (Rummagene). Names were converted to human gene symbols, whatever the organism studied; row order is not kept.

Genes (10): BBS1, BBS2, CDH23, CEP290, IMPDH1, NMNAT1, PRPF3, RPGR, RS1, USH2A
Column: srep23910.nxml--Gene
Caption: (RP264) due to the nature of the detected mutation (Table 1), in silico predictions (**Table 2**)  In silico predictions for missense and splicing novel and non disease-associated mutationsRPGRUSH2ABBS1RS1IMPDH1CDH23NMNAT1CEP290PRPF3BBS2

Paper: PMC4817143
